Paper: PMC5686943
Source: Rummagene, which extracts columns of genes from supplementary tables. Genes are given as human symbols even where the study used another organism, and not in the table's order.

Column: 12950_2017_Article_172.nxml--Name
Caption: CA, according to the manufacturer’s instructions and was verified by determining the absorbance at **2**  Primer sequences for real-time PCRβ- actinNrf2SODHO-1TNF-aIL-4IL-6IL-10Bcl-2BaxCaspase-3
Genes (7): IL4 HMOX1 BCL2 IL6 TNF IL10 SOD1
